Paper: PMC7837969
Source: Rummagene, which extracts columns of genes from supplementary tables. Genes are given as human symbols even where the study used another organism, and not in the table's order.

Column: medi-100-e24359-s004.docx-0-Gene; medi-100-e24359-s003.docx-0-Gene; medi-100-e24359-s002.docx-0-Gene
Caption: Supplemental Digital Content
Genes (6): ELOVL2 FADS1 GCKR JMJD1C NTAN1 TMEM258
